Source: Rummagene, which extracts columns of genes from supplementary tables. Genes are given as human symbols even where the study used another organism, and not in the table's order.

Genes (7): BIRC3 GLI1 TP63 KRAS CCND1 WWOX MDM2
Column: Table_2.xlsx-Sheet1-TableS2_Primers_used_for_qRT-PCR
Caption: employed as an internal control. The primers used in this study are listed in **Table S2**  Click here for additional data file

Paper: PMC7933463
